Gene lists read by software from the paper's tables and supplementary files (Rummagene). Names were converted to human gene symbols, whatever the organism studied; row order is not kept.

Genes (41): NDUFV1 NDUFA13 LDHA MT-ND1 PDP1 UEVLD COX6B1 LDHB PRL INS SLC16A1 DARS2 SLC2A2 SDHA MT-CO2 MT-ND6 DLD TWNK EARS2 FASTKD2 SCO2 MT-ND4 LDHD NDUFS4 DGUOK MT-ATP6 TACO1 COX5A MT-CO1 LDHC SURF1 MDH2 MT-CO3 LDHAL6B POLG PET100 COX4I1 PC LDHAL6A MT-ND5 SDHB
Column: main.nxml--Symbol
Caption: Query genes included in TRRUST contains eight, seven of them are statistically significant (**Table 2**)  Key regulated factor of Lactic acid metabolism biomarker in CESCMYCHIF1ACREB1ARSP1

Genes (5): HIF1A CREB1 SP1 AR MYC
Column: main.nxml--Key_Factor
Caption: Query genes included in TRRUST contains eight, seven of them are statistically significant (**Table 2**)  Key regulated factor of Lactic acid metabolism biomarker in CESCMYCHIF1ACREB1ARSP1

Paper: PMC10161385
